Paper: PMC7290868
Source: Rummagene, which extracts columns of genes from supplementary tables. Genes are given as human symbols even where the study used another organism, and not in the table's order.

Column: v1.xml-Table_2-Gene
Genes (11): BARD1, BRCA1, BRCA2, BRIP1, MLH1, MSH2, MSH6, PALB2, PMS2, RAD51C, RAD51D
